Paper: PMC11987007
Gene lists read by software from the paper's tables and supplementary files (Rummagene). Names were converted to human gene symbols, whatever the organism studied; row order is not kept.

Column: mmc4.xlsx-Heatmap_stats-Unnamed_0
Genes (225): ABCA13 ABTB3 ADAP1 ADCY8 ADM AGT AHNAK2 ANGPTL4 ANTXR2 ARHGAP9 ASPM ASS1 ATP2B2 ATP9A ATRNL1 BCL6 BEND4 BMP2 BMP3 C1QTNF2 CCL2 CCR10 CDC14B CDC42EP5 CDNF CEND1 CFAP46 CLEC11A CNFN COL23A1 COL24A1 COL5A1 CPA4 CRB1 CTNNA3 CYP2R1 DGKG DGKI DMRT2 DUSP15 DUSP23 DUSP4 DUSP6 DYNC1H1 EDN2 EGLN3 ELL2 EMILIN3 EML6 ENHO EP300 EPCAM EPHA3 EPHA6 EPHB2 EREG EYA2 EYA4 F2R FABP6 FAM180A FAM43B FAT1 FBN2 FDXR FES FEZ1 FGF13 FGF9 FGFR4 FHAD1 FHIP1A FLNC FN1 FOLH1 GADD45G GALC GLI3 GLIS1 GNA15 GOLGA7B GPR27 GRIN3A GSDMD GSTM4 H1-3 H1-4 H1-5 HCRT HCRTR2 HMGN5 HPCA HSPB3 IFFO2 IGSF1 IL11 IL17RD IL32 IL33 IL34 IL6R INAFM1 ISOC2 ITGAV ITGB5 KCNT2 KCTD12 KIAA1549L KMT2D KREMEN2 KRT14 KRT17 LAGE3 LAMP3 LAMP5 LGALS7B LIMCH1 LIPG LRCH2 LRIG1 LRMDA LRP1B LRRC15 MESP1 MRAS MST1 MTCL1 NDRG1 NFATC2 NFE2L3 NHSL2 NICOL1 NID2 NOS3 NOSIP NPIPA7 NPIPB11 NPIPB4 NRGN NRN1 NRTN OLFM2 OTX2 PALMD PAPSS2 PCARE PCDH17 PDE3B PELI2 PHLDA3 PKP1 PLPPR1 POSTN POU3F2 PPFIA4 PREX1 PRKCH PRKD1 PROCR PROM1 PRRX2 PRSS23 PSD4 PSMB8 PSMB9 PTGES PTGR1 QRFP RAMP1 RASGRF2 RIPK4 RRAGD SALL4 SDSL SECTM1 SELENOM SERPINE3 SF3B5 SFRP2 SH3BGRL SH3D19 SHANK1 SLC2A3 SLC34A3 SLC6A3 SLFN11 SMIM10 SNX7 SPARCL1 SPATS2L SPOCK3 SPRY1 SPRY4 SSUH2 STC1 STC2 STX1A SUGCT SYNGR4 TFF3 THBS1 THSD4 TIE1 TMEM158 TMEM160 TMEM179 TMEM271 TMIGD2 TMPRSS15 TNFRSF18 TP63 TPPP3 TRANK1 TSPO UCN2 VCAN VEGFA WFDC1 WNT10A XYLT1 ZBTB1 ZC4H2 ZNF280A ZNF423 ZNF44

Column: mmc4.xlsx-Heatmap_stats-symbol
Genes (225): ABCA13 ABTB3 ADAP1 ADCY8 ADM AGT AHNAK2 ANGPTL4 ANTXR2 ARHGAP9 ASPM ASS1 ATP2B2 ATP9A ATRNL1 BCL6 BEND4 BMP2 BMP3 C1QTNF2 CCL2 CCR10 CDC14B CDC42EP5 CDNF CEND1 CFAP46 CLEC11A CNFN COL23A1 COL24A1 COL5A1 CPA4 CRB1 CTNNA3 CYP2R1 DGKG DGKI DMRT2 DUSP15 DUSP23 DUSP4 DUSP6 DYNC1H1 EDN2 EGLN3 ELL2 EMILIN3 EML6 ENHO EP300 EPCAM EPHA3 EPHA6 EPHB2 EREG EYA2 EYA4 F2R FABP6 FAM180A FAM43B FAT1 FBN2 FDXR FES FGF13 FGF9 FGFR4 FHAD1 FHIP1A FLNC FN1 FOLH1 GADD45G GALC GLI3 GLIS1 GNA15 GOLGA7B GPR27 GRIN3A GSDMD GSTM4 H1-3 H1-4 H1-5 HCRT HCRTR2 HMGN5 HPCA HSPB3 IFFO2 IGSF1 IL11 IL17RD IL32 IL33 IL34 IL6R INAFM1 ISOC2 ITGAV ITGB5 KCNT2 KCTD12 KIAA1549L KMT2D KREMEN2 KRT14 KRT17 LAGE3 LAMP3 LAMP5 LGALS7B LIMCH1 LIPG LRCH2 LRIG1 LRMDA LRP1B LRRC15 MESP1 MRAS MST1 MTCL1 NCOR2 NDRG1 NFATC2 NFE2L3 NHSL2 NICOL1 NID2 NOS3 NOSIP NPIPA7 NPIPB11 NPIPB4 NRGN NRN1 NRTN OLFM2 OTX2 PALMD PAPSS2 PCARE PCDH17 PDE3B PELI2 PHLDA3 PKP1 PLPPR1 POSTN POU3F2 PPFIA4 PREX1 PRKCH PRKD1 PROCR PROM1 PRRX2 PRSS23 PSD4 PSMB8 PSMB9 PTGES PTGR1 QRFP RAMP1 RASGRF2 RIPK4 RRAGD SALL4 SDSL SECTM1 SELENOM SERPINE3 SF3B5 SFRP2 SH3BGRL SH3D19 SHANK1 SLC2A3 SLC34A3 SLC6A3 SLFN11 SMIM10 SNX7 SPARCL1 SPATS2L SPOCK3 SPRY1 SPRY4 SSUH2 STC1 STC2 STX1A SUGCT SYNGR4 TFF3 THBS1 THSD4 TIE1 TMEM158 TMEM160 TMEM179 TMEM271 TMIGD2 TMPRSS15 TNFRSF18 TP63 TPPP3 TRANK1 TSPO UCN2 VCAN VEGFA WFDC1 WNT10A XYLT1 ZBTB1 ZC4H2 ZNF280A ZNF423 ZNF44
